Paper: PMC11776145
Source: Rummagene, which extracts columns of genes from supplementary tables. Genes are given as human symbols even where the study used another organism, and not in the table's order.

Column: 12915_2025_2129_MOESM1_ESM.xlsx-Table_S10-ISG
Genes (61): ADAR, APOBEC3A, APOBEC3D, APOBEC3F, APOBEC3G, BST2, CD74, CGAS, CMPK2, CXCL10, DDX60, EIF2AK2, EPSTI1, FBXO39, GBP1, GBP2, HERC5, HES4, IFI27, IFI44, IFI44L, IFI6, IFIH1, IFIT1, IFIT2, IFIT3, IFIT5, IFITM1, IFITM2, IFITM3, IRF1, IRF7, ISG15, ISG20, LAMP3, LGALS3BP, LY6E, MOV10, MT2A, MX1, MX2, MYD88, NAMPT, NT5C3A, OAS1, OAS2, OAS3, OASL, PML, RIGI, RSAD2, RTP4, SLC15A3, SLC25A28, SPATS2L, TLR2, TLR3, TRIM22, TRIM25, TRIM5, ZC3HAV1

Column: 12915_2025_2129_MOESM1_ESM.xlsx-Table_S10-Antibacterial
Genes (36): C1QTNF1, CCL20, CCL22, CLEC7A, CXCL1, CXCL10, CXCL11, CXCL2, CXCL3, CXCL5, CXCL6, CXCL8, DEFB4A, IL17C, IL17REL, IL1A, IL2RG, IL32, IL36G, IL36RN, IL4I1, LGALS4, NLRP10, PGLYRP3, PGLYRP4, PI3, PRSS3, RNASE7, S100A12, S100A7, S100A8, SPRR2A, TNF, TNFAIP2, TNFAIP3, WFDC5

Column: 12915_2025_2129_MOESM1_ESM.xlsx-Table_S10-Mucin
Genes (7): MUC13, MUC15, MUC2, MUC21, MUC3A, MUC5AC, MUC5B

Column: 12915_2025_2129_MOESM1_ESM.xlsx-Table_S10-Keratin
Genes (10): KRT13, KRT14, KRT15, KRT3, KRT32, KRT33A, KRT38, KRT4, KRT5, KRT74

Column: 12915_2025_2129_MOESM1_ESM.xlsx-Table_S10-Junction_Upregulated
Genes (6): AMOTL2, CGNL1, CLMP, CRB3, GJD3, POPDC1

Column: 12915_2025_2129_MOESM1_ESM.xlsx-Table_S10-Junction_Downregulated
Genes (5): CLDN18, CLDN20, CLDN8, DSG4, GJB1
